Source: Rummagene, which extracts columns of genes from supplementary tables. Genes are given as human symbols even where the study used another organism, and not in the table's order.

Genes (9): CCL5, CCL2, HGF, CXCL9, IL18, CSF3, CXCL10, IL6, IL10
Column: bvad029.nxml--Biomarkers
Caption: 1.49-2.94 (Table 3). Mean biomarker levels between MetS and Control patients are presented in **Table 4**  Mean values of biomarkers between MetS and Control patientsCCL2CCL5CSF3CXCL10CXCL9HGFIFNγIL10IL18IL6

Paper: PMC9999108
